Paper: PMC12150804
Source: Rummagene, which extracts columns of genes from supplementary tables. Genes are given as human symbols even where the study used another organism, and not in the table's order.

Column: fvets-12-1537913.nxml-Table_1-Genes
Genes (9): CLDN1 IL6 IL17F PIGR OCLN IL10 IL17A IL22 IFNG

Column: Table_1.XLSX-TableS3-Supplementary_Table_S3_Primers_and_probes_used_in_the_present_study
Genes (10): IL17A ACTB OCLN IL6 IL10 IL17F IFNG IL22 PIGR CLDN1
